Paper: PMC11623302
Source: Rummagene, which extracts columns of genes from supplementary tables. Genes are given as human symbols even where the study used another organism, and not in the table's order.

Column: sciadv.adn0020_sm.pdf-80-Unnamed_4
Genes (7): MED12 BRD4 ESRRB SMAD4 KMT2D MED1 TBP

Column: sciadv.adn0020_sm.pdf-80-Unnamed_7
Genes (8): MED12 SIN3A ESRRB OTX2 BRD4 CHD4 KDM1A SOX2

Column: sciadv.adn0020_sm.pdf-85-Antigen
Genes (16): TBP HDAC3 NANOG ARID1A SIN3A ESRRB BRD4 MED1 CHD4 SOX2 TET2 TCF3 OTX2 SMAD4 EP300 MED12

Column: sciadv.adn0020_sm.pdf-86-Target
Genes (8): SOX2 MED12 KDM1A TCF3 CHD4 SIN3A BRD4 OTX2
